Paper: PMC5467782
Gene lists read by software from the paper's tables and supplementary files (Rummagene). Names were converted to human gene symbols, whatever the organism studied; row order is not kept.

Column: ijo-51-01-0158.nxml--Gene_symbol
Caption: miRNA and gene in the network always have the highest degrees (Tables II and **III**)  The target genes regulated mostly in the network (degree) >3PPARATGFAHDAC4ABL2E2F3GABBR2TPP1
Genes (7): ABL2, E2F3, GABBR2, HDAC4, PPARA, TGFA, TPP1
